Source: Rummagene, which extracts columns of genes from supplementary tables. Genes are given as human symbols even where the study used another organism, and not in the table's order.

Genes (20): ANGPTL4, APAF1, ARRDC3, CACNA1B, CCN2, DDIT4, DNAH11, EFNA3, EGLN3, ENO2, FOS, GYS1, HIF1A, ITGB3, LRP1, MDM2, PDGFA, PDK1, PPP2R5B, VGLL3
Column: 12915_2022_1452_MOESM1_ESM.docx-0-Genes
Caption: RNA-seq was used to determine genome-scale expression events in both hosts and bacteria at **1**  Additional file 1: Figure S1. [Heat map of the Pearson correlation of gene expression between samples for RNA-seq data]. Figure S2. [KEGG pathway analysis of DEGs for N. farcinica and A549 cells]. Figure S3. [KEGG pathway analysis]. Figure S4. [Validation of RNA-seq via qRT–PCR]. Figure S5. [Volcano plot obtained from DESeq2 analysis of DEGs from Nocardia farcinica]. Figure S6. [KEGG pathway analysis of Nocardia at 3 and 6 hpi]. Figure S7. [Analysis of the N. farcinica mutant strains]. Figure S8. [Volcano plot obtained from DESeq2 analysis of DEGs from A549 cells]. Figure S9. [The colony status of the Nocardia strains on the blood plate]. Figure S10. [Analysis of inflammatory factors in serum and brain]. Figure S11. [Original gel images with indicated figures]

Paper: PMC9647956
